Paper: PMC13631340
Source: Rummagene, which extracts columns of genes from supplementary tables. Genes are given as human symbols even where the study used another organism, and not in the table's order.

Column: 41408_2026_1554_MOESM1_ESM.pdf-0-Human_Target
Genes (18): CXCL13, WNK1, PAK1, LGALS9, FCER1G, S100A9, S100A8, STAT3, AGER, GAPDH, CCL22, C5AR1, TBP, CCL5, HPRT1, CXCL10, CCL3, WNK2
